Paper: PMC7653252
Gene lists read by software from the paper's tables and supplementary files (Rummagene). Names were converted to human gene symbols, whatever the organism studied; row order is not kept.

Column: CPR-53-e12924-s006.docx-0-Gene_symbol
Caption: to A549 cells (Figure S2). The primer sequences for RT‐PCR are presented in Table **S1**  Table S1  Click here for additional data file
Genes (138): ABCC4, ABCC6, AEBP2, AKAP1, AP3M2, ASS1, BBS1, BCAP29, BHMT2, C3orf22, C6orf141, CA4, CCDC62, CCN1, CCNE1, CDC20, CDKN2A, CENPN, CES1, CFDP1, CHST13, CLDN18, CLIC6, CMTM4, CNOT6L, COL4A3, COL6A1, CRHR2, CROCC, CYP27B1, DNAJB9, DPP7, DPYSL3, E2F8, ELMO1, ENC1, ETV4, FBN2, FBXO27, FBXO44, FCHO2, FDFT1, FEN1, FGD2, FRZB, GAB1, GADD45B, GAPDH, GAS2L3, GFRA1, GGT1, GRIK5, GSC2, HJURP, HOXC6, HS3ST2, IFITM1, IL4I1, INHBB, ITGB4, JAZF1, KCNJ2, KCNQ3, KIAA0513, KIF6, LAMC2, LHX6, MAB21L2, MACROD2, MAFF, MEX3B, MINK1, MMP16, MOXD1, MT1F, MYO7A, NEFL, NELL1, NFASC, NNT, NPTX1, NTN5, PAICS, PCDH10, PCIF1, PGBD2, PHTF1, PRICKLE1, PRLR, PRTFDC1, PTPRG, PTPRO, RAB3IP, RDH10, RGS10, RHBDD1, RHEB, RHOD, RUFY2, S1PR5, SCLY, SDR16C5, SEC61A2, SESN3, SLC33A2, SLC39A3, SLC7A2, SLC7A6, SLC9A5, SMYD2, SPTAN1, SRRT, ST18, ST6GAL2, ST8SIA1, SYNCRIP, SYNE2, TGFB1, THRB, TLNRD1, TMEM158, TMEM201, TNFRSF14, TNFRSF4, TOLLIP, TPCN2, USP36, VAPA, VPS26A, VSTM2A, WDR59, ZFHX3, ZFYVE28, ZMYM5, ZNF22, ZNF367, ZNF568, ZNF664

Column: CPR-53-e12924-s007.docx-0-Gene_symbols
Caption: in A549‐ZNF300 cells compared to A549‐ZNF300‐NC cells. The related genes are summarized in Table **S2**  Table S2  Click here for additional data file
Genes (80): ABL1, AGTRAP, ARAF, ATF6B, ATM, BRAF, BUB1, BUB1B, BUB3, CCNA1, CCNA2, CCNB1, CCNB2, CCNB3, CCND1, CCND2, CCND3, CCNE1, CCNE2, CCNG2, CCNH, CDAN1, CDC14A, CDC14B, CDC20, CDC25A, CDC25B, CDC25C, CDC45, CDC6, CDC7, CDH1, CDK1, CDK2, CDK4, CDK7, CDKN1A, CDKN1B, CDKN1C, CDKN2A, CDKN2B, CDKN2C, CDKN2D, CHEK1, CHEK2, CREB3, CREB3L1, CREB3L4, CSDE1, DBF4, DTX4, E2F1, E2F2, E2F3, E2F4, E2F5, E2F6, ELK1, EP300, ESPL1, GADD45A, GBA2, GDF1, GDF10, GDF11, GDF15, HDAC10, HRAS, JUN, KIAA1549, KRAS, LIMD2, MAP2, MAP2K1, MAP2K2, MAP2K3, MAP2K4, MAP2K6, MAP2K7, MAP3K1

Column: CPR-53-e12924-s007.docx-0-Gene_symbols_1
Caption: in A549‐ZNF300 cells compared to A549‐ZNF300‐NC cells. The related genes are summarized in Table **S2**  Table S2  Click here for additional data file
Genes (80): GDF2, GDF3, GDF5, GDF9, GSK3B, HABP4, HDAC1, HDAC2, HDAC3, HDAC4, HDAC5, HDAC6, HDAC7, HDAC8, MAD1L1, MAD2L1, MAD2L2, MAP3K12, MAP3K2, MAP3K3, MAPK1, MAPK10, MAPK12, MAPK14, MAPK3, MBP, MCM2, MCM3, MCM4, MCM5, MCM6, MCM7, MDM2, METAP2, MKRN2, MNAT1, MPL, MYC, MYT1, NACA, NRAS, NSUN7, ORC1, ORC2, ORC3, ORC4, ORC5, ORC6, PCMTD2, PCNA, PLCB3, PLK1, POLA2, POLE, POLE2, PRIM1, PRIM2, PRKDC, PTPRA, PTTG1, RAF1, RASA3, RB1, RBL1, RPA1, RPA2, RPA3, RRAS, SIPA1, SKP2, SMAD4, SMC1A, TBC1D8, TFDP1, TFDP2, TGFB1, TIMP1, TP53, VPS16, WEE1
